Paper: PMC10182359
Source: Rummagene, which extracts columns of genes from supplementary tables. Genes are given as human symbols even where the study used another organism, and not in the table's order.

Column: 12967_2023_Article_4179.nxml--Logistic_Regression_with_LASSO_penalty
Caption: Feature importance was calculated by the average of over 2**5**  Top 20 proteins ranked in importance measurements in LASSO, Random Forest and XGBoostProtein NameIL2-evCAMPIGHA1IGLV1-47CRTAC1LRG1IGF1PVRKNG1TUBA1B/A/CIGFALSVEGF-evIGLV2-11C4BPBBTDIL7-pTNFα-pIGKV1D-16APOC1MBL2
Genes (11): APOC1 BTD C4BPB CAMP CRTAC1 IGF1 IGFALS KNG1 LRG1 MBL2 PVR
